Source: Rummagene, which extracts columns of genes from supplementary tables. Genes are given as human symbols even where the study used another organism, and not in the table's order.

Genes (13): SPRED2, SLC16A3, B3GAT2, RTN4RL2, ITPR1, FSCN1, RGL3, MMP15, PLD6, NGB, TNIP1, OTX2, C5orf58
Column: main.nxml-Table_2-Gene; mmc1.xlsx-S1-Genetically_independent_discordant_MZ_twins_analysis; mmc1.xlsx-S2-Validation_in_450k; mmc1.xlsx-S4-Replication; mmc1.xlsx-S5-Methylation_Quantative_Trait_Loci_MCCseq; and 1 more

Genes (14): TCF7, TNIP1, C5orf58, SLC16A3, FSCN1, RGL3, OTX2, ITPR1, MMP15, PLD6, SPRED2, B3GAT2, RTN4RL2, NGB
Column: mmc1.xlsx-S3-Impact_of_BMI

Genes (10): FSCN1, B3GAT2, SPRED2, LPAR2, ITPR1, SLC16A3, TNIP1, PLD6, NGB, SLC2A1
Column: mmc1.xlsx-S6-Unnamed_6

Genes (14): FSCN1, PLD6, MMP15, ITPR1, SLC16A3, NGB, B3GAT2, SPRED2, C5orf58, RGL3, RTN4RL2, TNIP1, OTX2, TXNIP
Column: mmc1.xlsx-S9-Unnamed_1; mmc1.xlsx-S10-Unnamed_1

Paper: PMC11004697
